Paper: PMC10300174
Gene lists read by software from the paper's tables and supplementary files (Rummagene). Names were converted to human gene symbols, whatever the organism studied; row order is not kept.

Column: 18_2023_4838_MOESM9_ESM.xlsx-selected_enhancer_ID-associated_gene-4DGenome
Caption: Table S3 Information of candidate eccEnhancers (XLSX 5226 KB)
Genes (10): SLC45A1, BMP7, DLEU7, SPTSSB, KLHL31, ERRFI1, SIPA1L1, ZNF217, BCAS1, PARK7

Column: 18_2023_4838_MOESM9_ESM.xlsx-selected_enhancer_ID-Unnamed_13
Caption: Table S3 Information of candidate eccEnhancers (XLSX 5226 KB)
Genes (7): DLEU7, SIPA1L1, SLC45A1, BCAS1, SPTSSB, ZNF217, BMP7

Column: 18_2023_4838_MOESM8_ESM.xlsx-enrich_GCT-enrich_gct_p_adj_signif_in_c
Caption: Table S2 Genes with high frequency of eccDNA generation (XLSX 47 KB)
Genes (406): ZNF860, TYK2, MRGPRX2, CASP9, IL13RA2, PRSS53, OR6P1, PHKG1, VPS16, GOLGA3, CENPL, DIS3, NOP2, DNAJB14, TGIF2, TMSB15B, PSME3IP1, AKR1C1, OFD1, HSPA13, NDP, TES, CLN3, ZBTB39, PKN3, ISX, GANAB, CRYGN, MS4A6A, KLRF2, IGBP1C, SMPD4, FGD2, SYNDIG1L, GPR183, CSAD, VPS29, ZNF569, ABHD8, MFSD8, SNAI1, TUBA4A, LRRC41, NDUFA13, ODF1, FAM9A, KATNB1, GPR37, KIF20B, SLC4A11, ZNF555, NTSR2, C2orf78, DENND2D, PRPF18, UTS2, PLSCR1, ACKR3, C20orf173, SDE2, MYD88, IL33R, LSM14B, ZNF212, DNAJC22, SERPINB2, MTERF2, USP20, PAN2, MEGF11, PHLDB3, KERA, PMVK, GEMIN4, ELOA, MS4A2, PNPO, H2BC18, ALKAL1, F7, ESCO2, OTOP3, HSCB, ZFYVE21, NRL, LBR, B3GALT9, MATN4, FNTA, CRYAB, SEPTIN12, UFL1, UBE2L5, NDUFA8, TMEM202, KLHL31, DACT1, DBN1, SDR42E1, PRDM13, VPS51, TMEM254, PLCD3, BECN1, CANT1, OR51B5, CNN1, PTP4A1, SNN, INSIG1, PDAP1, EBP, GLMN, P2RY10, ARHGAP9, HERPUD1, SCYL1, RSRC2, B4GALT5, FLRT3, HDC, NMRK2, CCDC47, PNOC, TPRX1, FABP12, FBXO30, UBXN6, ASB10, SPRYD3, C1orf53, SMLR1, CIMIP6, HEMK2, CDIP1, CCR9, RIBC2, TBC1D26, WDR74, CREG1, MTERF3, DENND6B, ZMIZ2, TNS2, CILP, BTN3A3, VPS33A, POLI, GBP5, DLL3, C11orf52, CHD3, PSMD3, ZNF154, RPL23, OOSP3, RNF141, TSHZ2, OTULINL, MTIF3, CNTD1, HJURP, KIF6, CIMIP1, NUP43, ZNF615, HBG2, TERB2, CYP2C8, TUBA4B, MITD1, ZNF284, HOATZ, ACOT6, CABYR, USP53, PEG10, INSYN1, OTUD3, ZNF23, RGS10, OR2M2, TMEM101, BRF2, COX5A, NCAPH2, AKTIP, POLDIP2, CPA6, HRG, MFF, TMEM231, UTP14A, HDIP1, PEX6, H2AC6, MED12, KCTD21, MTHFS, CCKAR, DCLRE1B, PTPRT, SPACA3, CASKIN1, ARFGAP1, PRR19, ASB9, ZNF18, FUCA2, YOD1, FARSA, RBM45, RXYLT1, ZNF607, OR6N2, MPP2, BAG4, DUSP18, SDSL, SCD, ZFP28, PYGB, NR5A1, GDF6, TBCCD1, IGFBP3, COL9A2, STMN3, CBY1, PTPMT1, SECISBP2L, GIT1, THEM5, SLC25A46, IFIH1, ZBTB8B, DLST, FBXO5, PVR, TRIM42, VPS37A, TTC1, KLHL12, P3H3, TRMO, ZMYND12, SCNN1A, CEP15, CCDC42, COG2, CDCA7, ACOT8, LCMT1, CASP1, CMTM3, GBP4, OR7A10, GPRC5B, DENR, RD3, NANP, SNPH, TYRO3, PSMA3, SACK1A, WDR75, FASLG, PBK, STAP2, LEMD2, EMC8, MRPL34, SLC44A2, ZNF287, GDF15, STK4, POU1F1, PPP1R8, AARSD1, TMEM200C, TACO1, FAM217B, UTP23, VEZF1, ZBP1, DRGX, ZMAT1, SLC35E4, AGGF1, FBRS, KCNK6, CD164, COCH, NHS, VDAC3, ABCB6, HPR, VSIG4, ZNF671, ANKRD46, GMEB2, AKAP14, ITGB1BP1, CTSK, LRIT1, FASTKD2, GBP1, MRS2, HNF1B, HBE1, CEBPZOS, CCN5, WDR82, RFK, SNRNP35, CA7, FOXL3, CHMP1A, CALHM5, BTN2A1, STN1, ZNF562, ARSH, CCNE2, SURF4, PSME3, ARPIN, CUZD1, EME1, TAGAP, POMC, ESYT1, PIK3R2, SLFN13, BORA, THEM6, SNX11, JPT2, SLC5A7, OR6N1, ZNF611, DBX2, FAAH, ARF1, ZSWIM8, HAUS5, COG1, DDX19A, HSPBP1, TLR3, BRPF1, LBP, MAGEA11, F9, RAPGEFL1, PLPBP, SLC9A9, GPR85, CRTC2, VSIG8, TOR1B, CDK18, PCLAF, NRROS, SPATA2, HAPLN3, ZBED8L, SGCB, GNA11, CHRNB2, TUBA3C, XKRX, CMC2, SLC2A3, CYP2J2, GJC3, BICDL1, ZSWIM3, UQCRFS1, TNFAIP2, DEFB119, FAM216A, CALCOCO1, TIPRL, RAD21L1, HJV, C19orf47, PLEKHG4, PDLIM4, KRT222, PI16, SEC14L5, CUL9, PGBD2, NCBP2, RLBP1, RAD54L, RBM14, MIMS2, SCML1, VPS11, TFAM, FITM2, CEACAM19, GNAS, PROC

Column: 18_2023_4838_MOESM15_ESM.xlsx-selected_miRNA_targets-Target_genes
Caption: Table S9 Primers for qPCR assay of eccMIRs target genes (XLSX 12 KB)
Genes (21): KRT24, SLC71A1, VLDLR, ABCA5, VSIG1, FGFR1, TSFM, ALG9, RIMKLB, MARK3, DDIT4, PDCD6, GCNT2, RAD50, ABCA10, GNAI1, TMEM259, BCL2L2, HIRA, ZNF223, IGF1
